Paper: PMC8802426
Source: Rummagene, which extracts columns of genes from supplementary tables. Genes are given as human symbols even where the study used another organism, and not in the table's order.

Column: 12920_2022_1168_MOESM1_ESM.docx-0-Gene
Genes (12): NPR3 IFNGR1 PARP9 LMO3 LRRC32 NEDD1 LRRC1 BRF1 COL11A1 GGT5 NEK7 OTUD5

Column: 12920_2022_Article_1168.nxml--AD3_versus_MSC; 12920_2022_Article_1168.nxml--Unnamed_11
Genes (6): EBF2 NFIL3 CEBPA HLF NF1 EBF1

Column: 12920_2022_Article_1168.nxml--AD7_versus_MSC
Genes (7): EBF2 CEBPA RUNX2 HLF RUNX1 NFIL3 NF1

Column: 12920_2022_Article_1168.nxml--OB5_versus_MSC; 12920_2022_Article_1168.nxml--Unnamed_9
Genes (8): TEAD2 RUNX2 RUNX1 TEAD4 TEAD1 TEAD3 CEBPA NF1

Column: 12920_2022_Article_1168.nxml--Unnamed_7
Genes (7): TEAD4 TEAD3 TEAD2 CEBPA RUNX2 TEAD1 RUNX1
